Gene lists read by software from the paper's tables and supplementary files (Rummagene). Names were converted to human gene symbols, whatever the organism studied; row order is not kept.

Genes (150): BMI1 NUCLEOLIN PTK2 TP53 BCL2L11 MTOR CTNNA1 BCL2 MCL1 SMAD5 MSI2 RPS6 SMAD3 HSPB1 BID SMAD1 NOTCH3 CDKN2A PA2G4 PIK3CA YWHAE KDM1A BIRC5 ATG7 AKT1 KDR PTPN11 SQSTM1 FOXO3 CCND1 VHL EGFR MAPK14 BAD PDK1 IGF1R ASNS CTNNB1 TNK1 LYN RB1 CAV1 CCNB1 NRP1 BAK1 CBL YWHAZ H3-4 CD44 IGFBP2 KIT SRC CCND3 FN1 TCF4 CASP9 CREB1 RELA HIF1A XPO1 HDAC1 GATA3 EIF2S1 STK11 SMAD2 NPM1 STAT3 PTEN BCL2L1 CDK4 ITGA2 PARP1 CDKN1B BIRC2 JUNB PTGS2 MYC ITGB3 STMN1 ERBB3 PPARG VASP COPS5 SPP1 CASP3 SIRT1 ERG TRIM24 LEF1 MDM2 HDAC2 SMAD4 EIF4E PPARA GAPDH HNRNPK AIFM1 CCNE1 MAPK1 SMAD6 INPP5D DUSP6 EGLN1 PRKCB PRKCA SFN LCK ZNF296 CDK1 SPI1 SOCS2 MAPT ATF3 NR4A1 DLX1 JMJD6 GATA1 ARC PIM2 ERBB2 TGM2 ACTB CASP8 MAPK9 BECN1 ITGAL STAT1 PIM1 HSPA5 EIF2AK2 TSC2 XIAP INPPL1 BRAF LGALS3 GAB2 CDK2 CCNE2 DIABLO HDAC3 MAP2K1 CTSG CD74 RPS6KB1 ASH2L CDKN1A NF2 BAX CLPP YAP1
Column: mmc1.docx-0-Hugo_name_Modified_in_Blue
Caption: Antibodies usedThis table shows the modified Hugo name for the protein studied, the full name from the GeneCards website, the manufacturer of the antibody used, and the catalog number from that manufacturer. Proteins often have many different names and current nomenclature systems do not account for post translational modifications. We use a modification of the Hugo nomenclature system in which we use the Hugo name followed by a dot (“.”) which is then followed by details of the post-translational modifications. The convention uses "p" for phosphorylation, "cl" for cleavage or "Me" for methylation, and this is followed by the amino acid "Y" for tyrosine, "S" for serine, "T" for threonine and/or the position number of the affected amino acid. Hence BAD.pS112 is the protein Bad, phosphorylated on serine 112, while Casp9.cl315 is caspase 9 cleaved at amino acid 315, and H3K4.Me2 is Histone3 lysine 4 di-methylated. Including the post-transnational modification after the protein name allows for alphabetical sorting, whereas putting the post translational modification before the protein name will sort all the phosphorylated antibodies together, but separate from their unmodified forms

Paper: PMC4661707
